Paper: PMC11779914
Gene lists read by software from the paper's tables and supplementary files (Rummagene). Names were converted to human gene symbols, whatever the organism studied; row order is not kept.

Column: 41467_2025_56229_MOESM6_ESM.xlsx-Figure_5-Figure_5e
Genes (974): ABCA4 ABCA9 ABCD2 ABHD17C ABI3 ABLIM2 ABRACL ACTN2 ACY3 ADA ADAM11 ADAM23 ADAMTS13 ADAMTS16 ADAMTS18 ADCY9 ADGRA3 ADI1 ADRA1D AFAP1L2 AFF1 AFM AGFG2 AGPS AHCYL2 AHRR AIRE AK1 AKAP12 AKAP7 AKR1B1 ALDH4A1 ALOX5AP ALX4 AMBN AMBP AMBRA1 ANGPT4 ANKRD16 ANKRD24 ANO2 ANTXR2 AP1AR AP1M2 AP2A2 AP3M2 APBB1IP APCDD1 APLP2 AQP5 ARHGEF16 ARHGEF28 ARL14EP ARMCX2 ARPP21 ARTN ASAP2 ASIC2 ASPRV1 ASTN1 ASXL3 ATP1A3 ATP2B4 ATP8A1 ATP8A2 ATXN10 AUTS2 BAG3 BBS4 BEND4 BEST3 BIK BLK BLNK BMP2 BMP8A BMP8B BMPER BMPR2 BNIP5 BRINP2 BRME1 BRSK1 BSPRY BTBD17 C10orf105 C10orf71 C12orf42 C17orf75 C3orf70 C4orf36 C5 CA5B CA7 CACNB3 CACNG5 CACNG6 CACNG8 CADM4 CADPS CALCOCO2 CALHM2 CALML6 CAMK2D CAMKV CAMSAP2 CAP2 CAPG CARD14 CARHSP1 CARM1 CARMIL3 CARS1 CASD1 CASP2 CBR3 CCDC112 CCDC14 CCDC42 CCDC60 CCDC74A CCDC74B CCDC81 CCDC85A CCL25 CCND3 CCNP CCR6 CD180 CD19 CD1C CD38 CD79A CD79B CD81 CD9 CD99 CDC42EP2 CDH23 CDK14 CDK2AP1 CDK6 CDK9 CDKL1 CDKL4 CDS2 CEACAM1 CEACAM16 CECR2 CELF2 CELSR3 CEP112 CEP128 CERS4 CERS6 CES3 CES4A CFAP74 CGNL1 CHAF1B CHD7 CHRNA7 CHST15 CIB4 CIMIP2C CIPC CKM CKMT2 CLCN2 CLDN4 CLN6 CNDP2 CNGA2 CNKSR2 CNOT8 COCH COL27A1 COL9A2 CPEB3 CPM CPT1A CPZ CRACDL CRB2 CREB3L3 CRLF3 CRMP1 CSGALNACT1 CSRP2 CTCFL CTPS1 CTSH CUEDC1 CUL7 CUX2 CYBB CYGB CYP4F22 CYRIA CYTH3 DAGLB DAPK2 DAZL DBNL DCANP1 DCHS2 DCK DCLK2 DCST2 DCT DCTD DENND2C DEPDC5 DEPP1 DGKA DGKE DHPS DIPK1C DISP3 DLEU7 DLG5 DLL4 DNER DOC2A DOCK9 DOK4 DPP3 DPPA4 DRAM2 DRD5 DROSHA DSCAM DTX1 DUOX1 DUOX2 DUOXA1 DUOXA2 DUSP15 DUSP26 EBF1 ECHDC1 ECM2 EDEM1 EFEMP1 EFNA5 EIF2AK4 EIF4G3 ELAC1 ELFN1 ELOA2 EMILIN3 ENAM ENDOV ENG EPB41L2 EPHB4 EPO EQTN ERCC2 ERMARD ESPNL ETS2 ETV5 EVA1B EVC EVC2 EXOC3L4 EXTL3 EYA1 FAHD2A FAM107B FAM110A FAM167B FAM168A FAM171A1 FAM174B FAM177B FAM227A FAM241A FAM3B FAM3C FAM53A FAM9B FATE1 FBLN1 FBLN5 FBN2 FBN3 FBXL4 FBXO44 FBXW8 FCGRT FCHO1 FGD2 FGF6 FGF9 FHL1 FMNL3 FNBP1 FOLR1 FOXRED2 FPGS FRZB FSD1L FSTL4 FUT8 FZD9 GAA GABRA4 GABRB1 GABRD GADL1 GALNT2 GAREM2 GAS7 GAST GCHFR GCSAM GDAP1 GDF11 GEN1 GGT5 GHR GJB7 GLDC GLG1 GLYATL2 GNAZ GNB1 GNG2 GNGT2 GORASP1 GP1BB GPC1 GPC4 GPC6 GPM6B GPR132 GPR142 GPR158 GPR17 GPR176 GPR39 GPR78 GPRIN3 GRAMD1C GRB10 GRIK4 GRK2 GSC GSDME GSN GTF2E2 GTF2IRD1 GTF2IRD2 GTF3A GYG2 HADH HCRTR1 HDAC7 HDAC9 HHAT HHIPL1 HIC2 HIVEP2 HIVEP3 HMCES HMG20A HMHB1 HMX2 HMX3 HOMER1 HOOK3 HPS4 HPX HR HRK HS1BP3 HS3ST4 HVCN1 HYCC1 IBTK IFT81 IGF2R IGFBP2 IGFBP4 IGFBP7 IGSF10 IL12RB2 IL17D IL1RAP INF2 INSC INSR INSRR INTS1 IQCJ IQGAP1 IRAG2 ISL2 ITGA5 ITGB1BP2 ITIH4 ITIH5 ITPRIPL2 JAG1 JAKMIP3 JAM2 JCHAIN JPH2 KATNAL2 KAZALD1 KCNA2 KCNA5 KCNE2 KCNG2 KCNJ16 KCNMA1 KCNMB1 KCNMB3 KCNMB4 KCNS3 KHDRBS2 KIF12 KIF26B KIF3C KIR3DL2 KLC3 KLHDC7A KLHL5 KNTC1 KRT24 KRTAP17-1 KRTAP29-1 KSR2 LANCL1 LAT2 LDHA LGALS3BP LGALS9 LGR6 LHFPL6 LHX1 LIMS2 LOXL2 LPIN3 LPO LRCH1 LRFN2 LRGUK LRIG1 LRP3 LRP8 LRRC10 LRRC14B LRRC42 LRRC58 LRRC66 LRWD1 LTA LY86 LYPD1 LYRM9 LYSMD4 MAML2 MAN1A1 MAP2 MAP3K9 MAP4 MAP4K1 MAPK11 MAPK8IP2 MAS1 MATCAP1 MDFI ME2 MED12L MED9 MEF2A MEGF10 MEGF6 MELTF METTL27 MFAP4 MGAT5B MICAL1 MID1 MILR1 MISP MLC1 MMP19 MN1 MNMIP1 MOB3B MPPE1 MPZL1 MRAP2 MROH2A MRPS6 MS4A1 MS4A14 MS4A4A MSGN1 MSI2 MST1R MTIF3 MTMR4 MTX3 MUC19 MXRA7 MYCN MYH10 MYH13 MYH15 MYLK MYORG NAE1 NAV1 NAV2 NCBP2 NCF2 NCKAP1L NCKAP5 NDFIP2 NDRG4 NDUFAF6 NEDD9 NEGR1 NELL1 NEO1 NFYB NGFR NID2 NIPSNAP3A NIPSNAP3B NKD2 NKPD1 NKX2-3 NKX6-3 NOL4 NOTCH3 NPPC NPTX2 NRXN2 NT5E NTF3 NTNG1 NTRK1 NTSR1 OFD1 OLFM2 OLFM3 ONECUT1 ONECUT2 OPN3 OR7A5 OR7C1 ORAI2 OSCP1 OTOA OTOG OTUD3 OXCT2 P4HA2 PABPC1L PAK1 PAK2 PALM2AKAP2 PAQR5 PARD3 PARM1 PARP15 PASD1 PAX7 PCBD2 PCBP4 PCCA PCDH18 PCDHGA1 PCDHGA10 PCDHGA11 PCDHGA12 PCDHGA2 PCDHGA3 PCDHGA4 PCDHGA5 PCDHGA6 PCDHGA7 PCDHGA8 PCDHGA9 PCDHGB1 PCDHGB2 PCDHGB3 PCDHGB4 PCDHGB6 PCDHGB7 PCDHGC3 PCDHGC4 PCDHGC5 PCGF2 PCSK1 PCYT2 PDCD1LG2 PDCD6 PDE4DIP PDE9A PEBP1 PEG10 PELI3 PGAM2 PGLYRP2 PHGDH PHLDB2 PI15 PICK1 PID1 PIK3CD PIP5KL1 PKD2 PKDREJ PKIB PKIG PKNOX1 PKP1 PLA2G15 PLCB3 PLCD1 PLCG2 PLD1 PLD4 PLEKHG4B PLVAP PLXNA2 PLXNB1 PMEL POLA2 PON1 POPDC1 POPDC2 POTEF POTEI POTEJ POU2AF1 POU3F2 PPFIA4 PPFIBP2 PPIC PPM1H PPP1R37 PPP1R9A PPP2R5C PPP3CC PRDM15 PREP PREX1 PRKAR1A PRKCA PRKCB PRKCE PRKCG PRPF3 PRPF40B PRRC1 PRRT2 PRSS36 PSMA6 PTGES3 PTK2B PTPN13 PTPN14 PTPN3 PTPN5 PTPN9 PTPRJ PTPRK PTPRM PTX4 PUDP PXDN PXK PYCARD PYHIN1 PYM1 QPRT QRSL1 R3HDM1 RAB11FIP4 RAB3IP RAB40B RAB6C RAB9A RABGAP1 RABL3 RAG1 RAP1GDS1 RAPGEF5 RARG RASA4 RASA4B RASD2 RASEF RASL12 RASSF4 RASSF6 RBFA RBM26 RBPJL RBPMS RC3H2 RCBTB1 RCN1 RCN3 RCVRN RGL1 RGL3 RHBDF2 RIC1 RIMBP3 RIMBP3B RIMBP3C RIMS3 RIPOR2 RNASE6 RNF122 RNF43 RNFT2 ROBO1 ROR1 RPGRIP1 RPS6KA2 RSPH14 RUFY4 SAA1 SATB2 SCD5 SCMH1 SCML4 SCNN1D SCPEP1 SELENOI SEMA3D SEMA6C SERPINE2 SESN1 SETDB2 SEZ6L SFMBT2 SGCB SGCE SGPL1 SH2D4A SH3KBP1 SH3RF3 SH3TC1 SHC2 SHISAL1 SHROOM2 SIM2 SLC10A6 SLC16A14 SLC16A2 SLC16A8 SLC20A2 SLC22A11 SLC22A12 SLC22A23 SLC23A2 SLC24A2 SLC25A26 SLC27A6 SLC2A13 SLC2A5 SLC2A7 SLC30A4 SLC30A8 SLC35E3 SLC35F3 SLC35F4 SLC35F6 SLC44A1 SLC44A2 SLC44A3 SLC4A11 SLC4A5 SLC51A SLC5A3 SLC66A2 SLC66A3 SLC6A3 SLC7A10 SLC7A11 SLC7A3 SLC7A6 SLC8A1 SLC9A7 SLCO5A1 SLFN12 SLFN13 SLFNL1 SLIT2 SLITRK1 SMARCD2 SMC6 SMIM14 SMIM7 SMLR1 SNN SNTA1 SNX17 SNX25 SNX29 SOCS2 SP6 SPACA9 SPACDR SPAG6 SPATA13 SPATA31H1 SPIRE2 SPMIP6 SPRED1 SPTBN4 SRCIN1 SRD5A1 SRRD SSH2 SSX7 STARD9 STAT5B STIM2 STK39 STON1 STRA8 STS STX1B SUGP2 SUPT3H SUPT4H1 SUSD3 SV2A SYNE3 SYNGR1 SYT11 SYT17 TACC2 TAFA1 TAGLN3 TASL TAX1BP3 TBC1D19 TBC1D9B TCF12 TCF7L1 TCIM TENM2 TENM4 TERB1 TESMIN TEX44 TFAP2A THBS3 THSD4 THSD7A TIFAB TKFC TLR10 TLR7 TM9SF3 TMCC1 TMEM130 TMEM156 TMEM178B TMEM18 TMEM217 TMEM233 TMEM237 TMEM263 TMEM268 TMEM273 TMEM38A TMEM52 TMEM63C TMEM72 TMOD3 TMPRSS2 TMPRSS3 TMPRSS7 TMX3 TNR TNS3 TOP2B TP53INP1 TP63 TPD52 TPH1 TRAPPC2 TRIM2 TRIM3 TRIM44 TRIM46 TRIM72 TRIP6 TRPC4 TRPM3 TRPM4 TRPM8 TSHR TSHZ2 TSPAN11 TSPOAP1 TTC16 TTC21A TTLL1 TTLL2 TTLL6 TUBG2 TYW2 UBASH3B UBE2D4 UBE2W UGP2 UMODL1 UNC13A UNC13C USP17L15 USP17L17 USP17L20 USP17L22 USP17L23 USP17L24 USP17L25 USP17L26 USP17L27 USP17L28 USP17L29 USP17L30 USP40 USP43 VDAC1 VIPR2 WASF1 WDR88 WDR91 WNT16 WNT9A WSB2 XBP1 XDH XKR4 XPNPEP2 XPO1 YIPF1 ZBTB48 ZDHHC11 ZDHHC19 ZNF160 ZNF25 ZNF251 ZNF275 ZNF280D ZNF296 ZNF333 ZNF462 ZNF469 ZNF512B ZNF596 ZNF618 ZNF678 ZNF705A ZNF727 ZNF771 ZNF772 ZNF793 ZNF821

Column: 41467_2025_56229_MOESM6_ESM.xlsx-Figure_5-Unnamed_24
Genes (991): ABCB10 ABCC4 ABCE1 ABHD17B ABHD4 ABRACL ACACA ACAP2 ACAT1 ACLY ACSL3 ACSL4 ACSL5 ACSS1 ADA ADAR ADD3 ADGRA3 ADGRL3 ADIPOR2 ADNP2 ADSL ADSS2 AEN AFF1 AFF2 AGO1 AGPAT5 AGPS AHCY AHNAK2 AIF1 AIMP2 AK2 AK7 AKAP1 AKT1 ALDH1B1 ALDOA ALDOC AMD1 AMPD2 ANAPC1 ANAPC5 ANK2 ANKRD13D ANKRD44 ANTXR2 ANXA11 APBB1IP APEH APH1A APOBEC3C APOBEC3H APOL6 APP APPL1 ARHGAP25 ARHGAP30 ARHGEF11 ARHGEF18 ARHGEF3 ARHGEF6 ARL5A ARMC6 ARPC2 ARPP19 ARRB1 ARRB2 ASB13 ASCC3 ASS1 ATP13A3 ATP1A3 ATP2B4 ATP5F1A ATP5F1B ATP5F1C ATP5MC2 ATP5MC3 ATP5MK ATP5PB ATP8A1 AUP1 B3GNT2 B4GALT2 BAALC BAX BCAP31 BCHE BCL2 BCLAF1 BID BLK BLTP2 BMP2 BMP3 BMP8B BOP1 BRAF BTF3 BTK BUB3 BZW1 BZW2 C1QBP C1orf21 CALN1 CAMKK2 CAND2 CANX CAP1 CAPG CAPZA1 CARNMT1 CBX2 CBX6 CCDC88B CCNG1 CCT2 CCT3 CCT4 CCT5 CCT6A CCT7 CCT8 CD24 CD38 CD48 CD53 CD63 CD70 CD83 CD93 CD99 CDC123 CDCA7 CDK4 CDK6 CDKN1A CDS2 CELF2 CERS6 CES3 CFAP20DC CFAP97 CHAF1B CHCHD2 CHCHD3 CHD1 CHI3L2 CHORDC1 CISD3 CKLF CLIC5 CLNS1A CLPB CLUH CMPK1 CMTM3 CMTM6 CNBP CNDP2 COA7 COCH COLGALT1 COQ8A CORO1A COX5A COX5B COX7A2 COX7B CPNE3 CPNE7 CRIM1 CRMP1 CRTAP CRYBG1 CS CSE1L CSF1R CSNK2A1 CSNK2B CSRNP1 CSRP1 CSRP2 CTNNAL1 CTSC CYB5R2 CYBB CYCS CYP51A1 CYSLTR1 CYTH3 CYTH4 DAD1 DAGLB DCTD DCTPP1 DDB1 DDB2 DDIT4L DDX18 DDX21 DENND1B DGKE DHCR7 DHX15 DIAPH1 DIPK1C DKC1 DLAT DMAC1 DNTT DOC2A DOCK11 DOCK2 DOCK8 DPH2 DPY19L1 DPYSL2 DRAM1 DSC3 DSG2 DTX4 DUSP6 E2F1 E2F4 EBNA1BP2 EBPL ECI2 ECPAS EEA1 EEF1A1 EEF1B2 EEF1G EEF2 EEF2K EEIG2 EFEMP1 EFHD2 EFR3A EI24 EIF1AX EIF2AK3 EIF2S1 EIF2S2 EIF2S3 EIF3A EIF3B EIF3D EIF3E EIF3I EIF3K EIF3L EIF3M EIF4A1 EIF4A3 EIF4B EIF4EBP1 EIF4G1 EIF5 EIF5A EIF6 ELAVL4 ELMO1 ELOVL1 EMB ENDOD1 ENO1 EPB41L2 EPRS1 ERAP2 ERO1A ESRRA ESYT1 ESYT2 ETF1 ETS2 EVI2A EVI2B EXOSC2 EXOSC5 FAM162A FAM241A FAM78A FARSB FASN FASTKD4 FBXO22 FBXO41 FCGR2A FDXR FH FHL1 FKBP11 FKBP4 FLT1 FLT3 FNDC5 FOXM1 FOXN2 FOXO3 FRG2C FRMD6 FSTL5 G3BP1 G3BP2 GAB1 GABRA4 GALNT2 GAPDH GART GATAD2A GBGT1 GCN1 GCSAM GIMAP4 GINS2 GIPC3 GLO1 GLS GLUD1 GMFG GNAQ GNG11 GNG2 GNL3 GNPNAT1 GOLPH3 GPD1L GPI GPR132 GPR65 GRK2 GRK3 GRPEL1 GRPEL2 GRSF1 GSN GSPT1 GSS GSTK1 GSTO1 GTF3A GTPBP4 GYPC HCK HCLS1 HDDC2 HEATR1 HECA HK2 HLTF HLX HMGA1 HNRNPF HPS4 HR HSD17B12 HSH2D HSP90AA1 HSP90AB1 HSPA8 HSPA9 HSPD1 HSPE1 HTR7 HYCC1 IARS1 IARS2 ICAM1 ICAM2 ICMT IFI16 IFITM2 IFNGR1 IFRD2 IGFBP7 IGLL1 IGSF10 IKZF1 IL10RB IL2RG IL7R IMP4 IMPDH1 IMPDH2 INAFM2 INSIG1 INSR INTS13 IPO4 IPO5 IPO7 IRAG2 IRAK1 IRF2BP2 ISG20L2 ISYNA1 ITPRIPL1 JAK3 JAKMIP2 JPH2 KARS1 KAZALD1 KCNMB1 KCNN4 KEAP1 KIAA0930 KIRREL1 KLF11 KLHDC3 KPNB1 LAIR1 LANCL1 LAP3 LAPTM5 LARP1 LARS1 LCP1 LCP2 LDB2 LDHA LDHB LEPROTL1 LETM1 LGALS1 LGALS3BP LIMA1 LMO2 LPAR6 LPCAT1 LPXN LRFN2 LRPPRC LRRC4 LRRC58 LRRC59 LRRC8D LST1 LTA LTB LY6E LY75 LYAR LYPLA1 M6PR MAN2B1 MANBA MAP3K1 MAP3K20 MAPKAPK3 MARS2 MAT2A MATR3 MCM2 MCM3 MCM4 MCM6 MCM8 MCMBP MDH1 MDH2 ME2 MEF2C MEF2D METAP1 METTL26 MFNG MGAT3 MIB1 MID1IP1 MIEF1 MLEC MN1 MORF4L2 MOXD1 MPO MRPL17 MRPL3 MRPL40 MRPL42 MRPS12 MRPS25 MRPS34 MRRF MS4A4A MSH6 MSN MT1X MT2A MTFP1 MTHFD2 MTHFD2L MTMR4 MTPN MYBBP1A MYC MYCBP MYCBP2 MYL12B MYO19 MYO1G MYO5C MYOCD NAA15 NAA50 NABP1 NACA NAE1 NAP1L1 NARS1 NAT10 NAV3 NCKAP1L NCOA4 NDUFS5 NEGR1 NENF NETO1 NEURL1B NFIL3 NGLY1 NID2 NIFK NIN NIT2 NLN NME1 NME2 NME4 NOC2L NOC3L NOG NOL6 NOLC1 NOP14 NOP16 NOP2 NOP56 NOPCHAP1 NPM1 NPM3 NPR1 NQO2 NREP NRIP1 NRROS NSUN2 NT5C NTRK1 NUCB2 NUCLEOLIN NUDT2 NUDT5 OGFRL1 OLA1 OLIG1 P2RX1 P2RX5 P2RX7 PA2G4 PABPC1 PABPC4 PAFAH1B2 PAICS PAK1 PALB2 PALM2AKAP2 PAN3 PARP8 PARVG PCDH9 PCDHGA11 PCDHGC3 PCLO PCNA PDCD11 PDCD2 PDGFRB PDHA1 PDIA6 PDSS1 PERP PES1 PFKM PFKP PGAM1 PGD PGK1 PHB1 PHB2 PHGDH PHLDA1 PHLDA3 PI4K2B PID1 PIEZO1 PIGX PIK3C3 PIK3R1 PIK3R5 PIP5K1A PLAC8 PLCB1 PLCB2 PLD1 PLD4 PLD6 PLEK PLXNA1 PLXND1 PM20D2 PMP22 PODXL POFUT1 POLR1B POLR1C POLR1E POMP PPA1 PPARGC1B PPAT PPHLN1 PPIA PPIF PPM1G PPP1CC PPP1R16B PPP3CC PPRC1 PPT1 PRDX3 PRDX4 PRDX5 PRDX6 PRELID1 PRIM1 PRKCB PRMT3 PRNP PRPS2 PRR13 PRR3 PRR5 PSD3 PSD4 PSMA5 PSMB10 PSMB5 PSME1 PSME2 PSME3 PSMG1 PTER PTK2B PTPN11 PTPN13 PTPN18 PTPRF PTPRK PUM3 PUS7 PXK PYCARD PYGL QRSL1 RAB10 RAB37 RAB8A RAB8B RABEPK RABGGTB RAC2 RACK1 RAD23B RAG1 RAN RANBP1 RAP1GAP2 RAP1GDS1 RARS1 RASGRP1 RASSF5 RCAN1 RCC1 RELL1 REPS1 RERGL RESF1 RFC1 RGPD1 RGS14 RGS19 RHOBTB3 RHOG RIF1 RIOK2 RNASET2 RNF130 RNF145 RNF43 RNPEP RPL10 RPL10A RPL12 RPL13 RPL14 RPL18A RPL21 RPL22L1 RPL23 RPL24 RPL26 RPL27 RPL27A RPL29 RPL3 RPL30 RPL31 RPL32 RPL34 RPL35 RPL35A RPL36 RPL36A RPL36AL RPL37 RPL37A RPL38 RPL39 RPL4 RPL41 RPL5 RPL7 RPL7A RPL7L1 RPL8 RPL9 RPLP0 RPS10 RPS12 RPS13 RPS14 RPS15A RPS18 RPS19 RPS2 RPS23 RPS24 RPS27A RPS27L RPS3 RPS3A RPS4X RPS5 RPS6 RPS6KA1 RPS6KA3 RPS6KA4 RPS6KL1 RPS7 RPS8 RPS9 RPSA RRAGD RRN3 RRP12 RSL1D1 RSL24D1 RTN4 RTN4R RXRA SACS SAMSN1 SAR1A SASH3 SATB1 SCML2 SDHD SELL SEMA3A SENP1 SERBP1 SERINC5 SERP1 SERPING1 SERPINH1 SESN1 SET SETDB2 SFMBT2 SFXN4 SHLD2 SHMT2 SHOC2 SIGMAR1 SIPA1 SKP2 SLAIN1 SLC16A1 SLC17A9 SLC1A5 SLC25A1 SLC25A23 SLC25A32 SLC25A36 SLC25A37 SLC25A5 SLC26A2 SLC29A1 SLC30A1 SLC39A10 SLC39A8 SLC43A1 SLC43A3 SLC51A SLC5A6 SLC7A1 SLC7A6 SLC9A7 SLC9A9 SLIT2 SLITRK5 SMIM3 SNRPB SNU13 SNX18 SNX3 SOD1 SPATA13 SPTBN2 SPTLC2 SREBF1 SRI SRM SRP9 SRRD SSB SSH3 SSR3 SSRP1 ST6GAL1 ST8SIA4 STARD7 STAT5A STAT6 STING1 STIP1 STK26 STK39 STOM STOML2 STS STT3B SUB1 SUCNR1 SUMO3 SUPT4H1 SV2A SYK SYNCRIP SYNGR1 TAF1D TAF9 TANK TAOK3 TAPBP TARBP1 TASL TASOR2 TBC1D4 TBCA TCOF1 TCP1 TENM4 TEX19 TFDP2 TFPI TFRC THBS3 THRA THSD7A TIAM2 TIMM13 TIMP2 TLE1 TM7SF3 TM9SF3 TMA16 TMA7 TMED10 TMED7 TMEM109 TMEM263 TMEM33 TMEM64 TMX1 TMX2 TNF TNFAIP3 TNFRSF10B TNFRSF1A TNFRSF1B TNFRSF21 TNFSF4 TNNT1 TOMM20 TOMM40 TOMM5 TOMM70 TOP1MT TOP2B TOR1AIP2 TPM3 TPM4 TPP2 TPST2 TPT1 TRAP1 TRIAP1 TRIB3 TRIM13 TRIM22 TRIM25 TRIM38 TRIM65 TRMT9B TRPC4 TRPM2 TSPO TSPOAP1 TSR1 TTC16 TTC7A TTLL12 TUFM TWNK TXLNB TXNDC5 TYRO3 UBASH3B UBE2L6 UBL4A UBR7 UCK2 UNC13D UNG UQCRC2 UQCRFS1 URB1 URB2 URI1 USP25 UTP14A VAV1 VAV2 VCL VDAC2 VDAC3 VIM VMA21 VPS35 WARS1 WDR12 WDR3 WDR36 WDR43 WDR5 WIPF1 WT1 XPNPEP1 XPNPEP2 XPO5 XPO6 XPOT XYLT1 YARS1 YBX1 YBX3 YWHAG ZBTB37 ZC3H12D ZEB2 ZHX1 ZMAT3 ZMYM1 ZNF121 ZNF337 ZRANB2

Column: 41467_2025_56229_MOESM6_ESM.xlsx-Supp_Figure_1-Supp_Figure_1
Genes (245): ABCA9 ABCB1 ACY3 ADAMTS15 ADAMTS16 ADAMTS18 AGRP AKR1E2 ALCAM ALDH1A1 ALX4 ANGPTL2 ANKRD24 ANKRD30B ANO2 ANPEP APCDD1 AREG ARMCX2 ARRDC4 ARSL ATP6V0A4 ATP9A B3GALNT1 B3GAT1 B3GNT7 B4GALNT4 BARX2 BMPER BNC2 BRINP2 BTG3 CABLES1 CAMSAP2 CAPN9 CARMIL3 CCDC60 CCDC8 CCDC89 CCN5 CCSER1 CD33 CDH2 CDKN1C CEL CHAT CHRNB4 CNKSR3 CPA3 CPAMD8 CRACD CREB5 CREG2 CRPPA CSF1 CUX2 CYP4F22 DAPK1 DDN DLGAP3 DSCAM DST DUSP4 DYSF EFEMP1 ELFN1 EPB41L3 ESPNL EYA1 F3 FAM124B FAM171A1 FBLN2 FBLN5 FGD4 FGF6 FHAD1 FOXL1 FRZB FST FZD2 GABRA4 GABRD GABRQ GADL1 GALNT3 GATA2 GLB1L3 GLT1D1 GOLIM4 GP1BB GPR176 GRHL1 GSDME GYG2 HES1 HHIPL1 HMX2 HOPX HOXB2 HRC HS3ST4 IGSF10 IL10 IL12A IL5 INHBB INSC IRX2 IRX3 JPH2 KLF4 KLHDC7A KLRF1 KRT24 LCA5 LDB2 LHFPL6 LONRF3 LRFN2 LRRC14B LYPD5 MATK MB21D2 MCOLN2 MDFI MEGF10 MFAP3L MGAT5B MID1 MKX MLF1 MPV17L MTFP1 MTURN MYZAP NBL1 NCKAP5 NDFIP2 NECAB1 NECTIN2 NEO1 NGFR NOL4 NPAS3 NPR3 NRG3 NRIP3 NRXN2 NTN3 NTRK1 NTSR1 NUAK2 NYNRIN OASL P4HA2 PABPC4L PASD1 PATJ PCDH18 PCDHB16 PDCD1LG2 PDGFC PHGDH PLCB4 PLEKHG3 PLXDC2 PLXNA4 POPDC3 PPBP PRAME PRR23E PRSS1 PRTG PTPN14 PTX4 PWWP2B RASGEF1B RASL11A RGCC RGS18 RGS2 RIBC2 RIMBP2 RIMBP3C ROR1 S100A10 SALL4 SDC4 SEMA5A SEMA6B SEMA7A SERP2 SERPINI2 SERTAD4 SEZ6L SGCB SGCZ SHE SHISA2 SIGLEC1 SLC16A2 SLC2A8 SLC32A1 SLC35F3 SLC44A3 SLC6A20 SLC7A11 SMAD9 SOX8 SPRED1 ST14 STAB1 STX1A STXBP5L SYNM SYTL4 TACC2 TASL TBC1D12 TERT TES TFAP2A TFEC THEM4 TMEM233 TMEM52 TMPRSS3 TNR TP63 TPO TTLL6 TUFT1 UCK2 UGT3A2 VIPR2 VWDE XDH XKR6 ZDBF2 ZDHHC19 ZFYVE28 ZNF391 ZNF835 ZSCAN23

Column: 41467_2025_56229_MOESM6_ESM.xlsx-Supp_Figure_10-Unnamed_2
Genes (50): ABCA9 ANPEP ATP9A CABLES1 CACNA2D2 CAMSAP2 CD33 CD38 CKM CNGA2 CREG2 CXXC5 DAPK1 DLGAP3 DSCAM EFEMP1 EGLN3 ESAM FGD4 FRZB FZD6 GALNT6 GATA2 GLB1L2 GSN IL12RB2 ITM2A MAPK14 MAST4 MPV17L NEO1 NKAIN3 NPR3 OR2B6 OR4D5 PDGFC PLEKHG3 PWWP2B REPS2 SALL4 SDC2 SERTAD4 SHE SLC6A20 STAB1 TDRD10 TFPI TXNRD3 VAV3 XPNPEP2
